Paper: PMC9263835
Source: Rummagene, which extracts columns of genes from supplementary tables. Genes are given as human symbols even where the study used another organism, and not in the table's order.

Column: Table3.XLS-Sheet1-Gene-specific_in_SNPs_frequencies_of_these_ACG_and_disease-burden_across_all_these_20_ethnolinguistic_cultural_groups
Caption: Click here for additional data file
Genes (628): A4GALT ABCB1 ABCC1 ABO ACTC1 ACVRL1 ADAM10 ADAM18 AGAP2 AGBL5 AHCYL2 AKR1C3 AKT1 ALDOA ALKBH8 ANAPC1 ANKRD22 ANKRD30A ANKRD6 ANKRD9 ANO2 ANXA1 AOAH AP2M1 APC APOBEC3B ARAP2 ARF1 ARGLU1 ARHGAP32 ARHGEF12 ARHGEF19 ARPC1A ASXL2 ATG12 ATG16L2 ATG7 ATP2B4 ATP6V0A1 ATP7B BAHD1 BCHE BCL11A BCL9 BGLAP BLM BMP6 BMPR1A BRCA1 BRCA2 BTNL2 CACNA1C CACNA1H CACNA1S CACNB2 CACNG1 CADM1 CAPN13 CARD16 CASQ2 CAV2 CCDC134 CCL17 CCL18 CCL3 CCL3L1 CCL4 CCNT1 CD209 CD36 CD4 CDC73 CDH1 CDH13 CDSN CHORDC1 CLCN6 CLDND1 CLN3 CLNS1A CMKLR1 CMPK2 CMTM8 CNBP COG2 COG3 COG4 COL12A1 COL3A1 COL6A3 COQ2 COQ9 CPS1 CPT2 CR1 CRTC2 CRTC3 CSMD1 CSPP1 CTBP2 CTDP1 CTLA4 CX3CR1 CXCL10 CXCL11 CXCL12 CXCL9 CYP27B1 CYP2E1 CYP7B1 DAB1 DCUN1D5 DDC DDOST DDX10 DDX55 DEFB1 DEPDC5 DHX33 DMPK DMRTA1 DMXL1 DNAH11 DNAJB1 DNAL1 DOCK11 DOK6 DPM1 DSC2 DSCAM DSG2 DSP DUSP14 DYRK1A DYSF E2F7 EDNRA EFEMP1 EGF EGFR EIF3H ENG EPCAM EPHA5 EPS8 ERCC3 ERI2 ERP27 ESR2 ETF1 ETHE1 EVI5L EXOSC3 EXOSC5 F11 F5 FA2H FAM110B FAM174B FAM76B FAS FASLG FBH1 FBN1 FBXO21 FBXW11 FCGR2A FCGR3A FGD6 FH FHIT FHL3 FLCN FLII FNTA FOXN3 FREM3 FUT2 GAA GABARAP GABRB1 GALNT14 GAPVD1 GATA3 GBP1 GCH1 GCK GEMIN7 GLRX3 GLRX5 GNPDA2 GOLPH3 GOSR2 GPC5 GPD1L GPI GPR156 GRIK1 GRIN2A GRM5 GRTP1 GSTM1 GYPA GYPB GZMH H3-3A H3C2 HAMP HBB HBE1 HBS1L HCN4 HCRTR2 HEATR1 HGF HGS HIBCH HIP1R HJV HLA-A HLA-B HLA-DPA1 HLA-DQA1 HLA-DQB1 HLA-DRB1 HLA-DRB5 HLA-E HLA-G HMBS HMGCR HMGXB3 HMOX1 HNF4G HNRNPF ICAM1 IDH1 IDUA IER3 IFI44 IFI6 IFIT3 IFNA1 IFNAR1 IFNG IFNGR1 IGHMBP2 IGSF21 IL10 IL10RA IL12A IL12B IL13 IL1B IL1RN IL2 IL2RA IL2RB IL32 IL4 IL4R IL6 IMMP2L INPP4B INPP5J INSR INTS7 IQUB IRF1 IRF4 ITPKA IVD JAK1 KAT2A KBTBD7 KCNAB1 KCNE1 KCNE2 KCNE3 KCNH2 KCNIP3 KCNJ11 KCNJ2 KCNK9 KCNQ1 KDM4D KEL KIF3C KIR3DL1 KIT KLF12 KLHDC2 KLHL1 KRABD5 KTN1 LAPTM5 LARS1 LCP2 LDLR LDLRAP1 LEFTY1 LEKR1 LIPC LMNA LNX2 LPL LRP1B LRRC8D LSM3 LTA LY6D LY96 LYPD4 MAD2L1 MAGI1 MAP4 MARVELD3 MBL2 MBP MC4R MCCC2 MCM8 MDN1 MED28 MED4 MED6 MED7 MEN1 MEPE MET MGAT1 MICA MIF MKI67 MKRN2 MLH1 MLH3 MMADHC MMP16 MND1 MOS MPHOSPH6 MR1 MSH2 MSH6 MTRR MUCL3 MUTYH MYB MYBPC3 MYH11 MYH3 MYH7 MYL2 MYL3 MYLK MYO7B MYOC NAA60 NACC2 NADSYN1 NAV2 NBEA NCKAP5 NCOR2 NDUFB7 NEDD9 NF2 NGLY1 NIPSNAP3B NKG7 NLRP1 NMT1 NOS2 NOS3 NOTCH4 NPAS3 NR0B2 NUCKS1 NUP107 NUP133 NUP153 NUP155 NUP160 NUP85 OAS1 OAS2 OASL OGDHL OR51V1 OTUD3 P2RX7 PAH PANK1 PARD3B PAX6 PC PCBD1 PDE7A PDGFRA PDIA6 PECAM1 PHF12 PHF3 PIGH PIGK PIGY PIP5K1C PKD1L2 PKP2 PLAT PLCL1 PLEKHA3 PLN PLOD3 PM20D1 PMS1 PMS2 PNPLA7 PNRC1 POLR3A POLR3F POU1F1 PPIA PPIB PPP2R2A PPP3CC PRDM14 PRDM7 PRF1 PRKAG2 PRKAR1A PRKG2 PROC PROS1 PSMB9 PSME2 PSORS1C1 PTCH1 PTEN PTPRD PTS PURA PYGB QDPR RAB1B RAB28 RAB2A RAB6A RAB6B RAB6C RABEPK RANBP1 RANBP2 RAP1B RAPGEF1 RAPGEF2 RBL2 RBM20 RCN1 RELA RET RGP1 RGPD5 RHOU RIMS4 RNF170 RNF212 RNF26 RORA RORB RPL3L RPTN RSAD2 RSL1D1 RTN2 RUSC2 RXRG RYR1 RYR2 SAMD5 SCD5 SCFD1 SCN1B SCN3B SCN5A SDC1 SDHAF2 SDHB SDHC SDHD SDK1 SEC14L1 SERPINA1 SERPINC1 SERPINE1 SESTD1 SFT2D1 SFTPA2 SGCD SGMS1 SLC11A1 SLC12A1 SLC22A5 SLC25A13 SLC35F4 SLC37A4 SLC46A1 SLC4A1 SLC4A5 SLC7A8 SLC7A9 SLC9A8 SLCO5A1 SLIT3 SMAD3 SMAD4 SMARCB1 SNN SNTB1 SORL1 SOX11 SP110 SPAST SPATS2L SPCS3 SPON1 SPTAN1 SPTBN1 SSB ST3GAL5 ST6GALNAC3 STAC2 STARD3NL STAT1 STK11 STT3A STX5 STXBP5 STXBP6 TAOK1 TAP2 TBX3 TERF2IP TFAP4 TFDP2 TGFB1 TGFB3 TGFBR1 TGFBR2 THAP3 TIAM2 TIRAP TLR4 TLR9 TM9SF2 TMED2 TMEFF2 TMEM132C TMEM163 TMEM181 TMEM182 TMEM43 TMEM51 TMTC1 TNF TNFAIP1 TNFRSF1A TNFRSF1B TNNI3 TNNT2 TNPO3 TNS1 TNXB TOR2A TP53 TPM1 TRAPPC1 TRIB1 TRIM10 TRIM5 TRIM55 TRIM58 TRMT5 TSC1 TSC2 TSHZ2 TUBAL3 UBA6 UBASH3B UBL3 UBQLN4 UBXN11 UGT1A1 USP18 USP38 USP6 VANGL2 VDR VHL VNN1 VPS53 VSTM2A VWA8 VWC2L WDR27 WDTC1 WNK1 WNT1 XAF1 XKR4 XPO1 YTHDC2 ZBED11 ZBTB2 ZBTB35 ZDHHC19 ZFP90 ZFPM2 ZNF12 ZNF229 ZNF354A ZNF385D ZNF436 ZNF512B ZNF536 ZNF785 ZNF791 ZNF831

Column: Table4.XLS-Sheet1-Extended_gene-specific_proportion_of_derived_allele_for_HIV_TB_Malaria_Sickle_Cell_Disease_and_ACG_Actionable_Genes_across_20_worldwide_ethnolinguistic_cultural_groups
Caption: Click here for additional data file
Genes (617): A4GALT ABCB1 ABCC1 ABO ACVRL1 ADAM10 ADAM18 AGAP2 AGBL5 AHCYL2 AKR1C3 AKT1 ALDOA ALKBH8 ANAPC1 ANKRD22 ANKRD30A ANKRD6 ANKRD9 ANO2 ANXA1 AOAH AP2M1 APC APOBEC3B ARAP2 ARF1 ARGLU1 ARHGAP32 ARHGEF12 ARHGEF19 ARPC1A ASXL2 ATG12 ATG16L2 ATG7 ATP2B4 ATP6V0A1 ATP7B BAHD1 BCHE BCL11A BCL9 BLM BMP6 BMPR1A BRCA1 BRCA2 BTNL2 CACNA1C CACNA1H CACNA1S CACNB2 CACNG1 CADM1 CAPN13 CARD16 CASQ2 CAV2 CCDC134 CCL17 CCL18 CCL3 CCL4 CCNT1 CD209 CD36 CD4 CDC73 CDH1 CDH13 CDSN CHORDC1 CLCN6 CLDND1 CLN3 CLNS1A CMKLR1 CMPK2 CMTM8 CNBP COG2 COG3 COG4 COL12A1 COL3A1 COL6A3 COQ2 COQ9 CPS1 CPT2 CR1 CRTC2 CRTC3 CSMD1 CSPP1 CTBP2 CTDP1 CTLA4 CX3CR1 CXCL10 CXCL11 CXCL12 CXCL9 CYP27B1 CYP2E1 CYP7B1 DAB1 DCUN1D5 DDC DDOST DDX10 DDX55 DEFB1 DEPDC5 DHX33 DMPK DMRTA1 DMXL1 DNAH11 DNAJB1 DNAL1 DOCK11 DOK6 DPM1 DSC2 DSCAM DSG2 DSP DUSP14 DYRK1A DYSF E2F7 EDNRA EFEMP1 EGF EGFR EIF3H ENG EPCAM EPHA5 EPS8 ERCC3 ERI2 ERP27 ESR2 ETF1 ETHE1 EVI5L EXOSC3 EXOSC5 F11 F5 FA2H FAM110B FAM174B FAM76B FAS FASLG FBH1 FBN1 FBXO21 FBXW11 FCGR2A FCGR3A FGD6 FH FHIT FHL3 FLCN FLII FNTA FOXN3 FREM3 FUT2 GAA GABARAP GABRB1 GALNT14 GAPVD1 GATA3 GBP1 GCH1 GCK GEMIN7 GLRX3 GLRX5 GNPDA2 GOLPH3 GOSR2 GPC5 GPD1L GPI GPR156 GRIK1 GRIN2A GRM5 GRTP1 GSTM1 GYPA GYPB GZMH H3-3A H3C2 HAMP HBB HBE1 HBS1L HCN4 HCRTR2 HEATR1 HGF HGS HIBCH HIP1R HJV HLA-A HLA-B HLA-DPA1 HLA-DQB1 HLA-DRB5 HLA-E HLA-G HMBS HMGCR HMGXB3 HMOX1 HNF4G HNRNPF ICAM1 IDH1 IDUA IER3 IFI44 IFI6 IFIT3 IFNA1 IFNAR1 IFNG IFNGR1 IGHMBP2 IGSF21 IL10 IL10RA IL12B IL13 IL1B IL1RN IL2 IL2RA IL2RB IL32 IL4 IL4R IL6 IMMP2L INPP4B INPP5J INSR INTS7 IQUB IRF1 IRF4 ITPKA IVD JAK1 KAT2A KBTBD7 KCNAB1 KCNE1 KCNE2 KCNE3 KCNH2 KCNIP3 KCNJ11 KCNJ2 KCNK9 KCNQ1 KDM4D KEL KIF3C KIT KLF12 KLHDC2 KLHL1 KRABD5 KTN1 LAPTM5 LARS1 LCP2 LDLR LDLRAP1 LEFTY1 LEKR1 LIPC LMNA LNX2 LPL LRP1B LRRC8D LSM3 LTA LY6D LY96 LYPD4 MAD2L1 MAGI1 MAP4 MARVELD3 MBL2 MBP MC4R MCCC2 MCM8 MDN1 MED28 MED4 MED6 MED7 MEN1 MEPE MET MGAT1 MICA MKI67 MKRN2 MLH1 MLH3 MMADHC MMP16 MND1 MOS MPHOSPH6 MR1 MSH2 MSH6 MTRR MUCL3 MUTYH MYB MYBPC3 MYH11 MYH3 MYH7 MYL2 MYL3 MYLK MYO7B MYOC NAA60 NACC2 NADSYN1 NAV2 NBEA NCKAP5 NCOR2 NDUFB7 NEDD9 NF2 NGLY1 NIPSNAP3B NKG7 NLRP1 NMT1 NOS2 NOS3 NOTCH4 NPAS3 NR0B2 NUCKS1 NUP107 NUP133 NUP153 NUP155 NUP160 NUP85 OAS1 OAS2 OASL OGDHL OR51V1 OTUD3 P2RX7 PAH PANK1 PARD3B PAX6 PC PCBD1 PDE7A PDGFRA PDIA6 PECAM1 PHF12 PHF3 PIGH PIGK PIP5K1C PKD1L2 PKP2 PLAT PLCL1 PLEKHA3 PLN PLOD3 PM20D1 PMS1 PMS2 PNPLA7 PNRC1 POLR3A POLR3F POU1F1 PPIA PPIB PPP2R2A PPP3CC PRDM14 PRDM7 PRF1 PRKAG2 PRKAR1A PRKG2 PROC PROS1 PSMB9 PSME2 PSORS1C1 PTCH1 PTEN PTPRD PTS PURA PYGB QDPR RAB1B RAB28 RAB2A RAB6A RAB6B RAB6C RABEPK RANBP1 RANBP2 RAP1B RAPGEF1 RAPGEF2 RBL2 RBM20 RCN1 RELA RET RGP1 RGPD5 RHOU RIMS4 RNF170 RNF212 RNF26 RORA RORB RPL3L RPTN RSAD2 RSL1D1 RTN2 RUSC2 RXRG RYR1 RYR2 SAMD5 SCD5 SCFD1 SCN1B SCN3B SCN5A SDC1 SDHAF2 SDHB SDHC SDHD SDK1 SEC14L1 SERPINA1 SERPINC1 SERPINE1 SESTD1 SFT2D1 SGCD SGMS1 SLC11A1 SLC12A1 SLC22A5 SLC25A13 SLC35F4 SLC37A4 SLC46A1 SLC4A1 SLC4A5 SLC7A8 SLC7A9 SLC9A8 SLCO5A1 SLIT3 SMAD3 SMAD4 SMARCB1 SNN SNTB1 SORL1 SOX11 SP110 SPAST SPATS2L SPCS3 SPON1 SPTAN1 SPTBN1 SSB ST3GAL5 ST6GALNAC3 STAC2 STARD3NL STAT1 STK11 STT3A STX5 STXBP5 STXBP6 TAOK1 TAP2 TBX3 TERF2IP TFAP4 TFDP2 TGFB1 TGFB3 TGFBR1 TGFBR2 THAP3 TIAM2 TIRAP TLR4 TLR9 TM9SF2 TMED2 TMEFF2 TMEM132C TMEM163 TMEM181 TMEM182 TMEM43 TMEM51 TMTC1 TNF TNFAIP1 TNFRSF1A TNFRSF1B TNNI3 TNNT2 TNPO3 TNS1 TNXB TOR2A TP53 TPM1 TRIB1 TRIM10 TRIM5 TRIM55 TRIM58 TRMT5 TSC1 TSC2 TSHZ2 TUBAL3 UBA6 UBASH3B UBL3 UBQLN4 UBXN11 UGT1A1 USP18 USP38 USP6 VANGL2 VDR VHL VNN1 VPS53 VSTM2A VWA8 VWC2L WDR27 WDTC1 WNK1 WNT1 XAF1 XKR4 XPO1 YTHDC2 ZBED11 ZBTB2 ZBTB35 ZDHHC19 ZFP90 ZFPM2 ZNF12 ZNF229 ZNF354A ZNF385D ZNF436 ZNF512B ZNF536 ZNF785 ZNF791 ZNF831
